Paper: PMC4284143
Source: Rummagene, which extracts columns of genes from supplementary tables. Genes are given as human symbols even where the study used another organism, and not in the table's order.

Column: jcm-03-01335.nxml--Gene
Caption: of AMD of any type were not studied further. Group characteristics are shown in **Table 1**  List of single nucleotide polymorphisms (SNPs) used to calculate the age-related macular degeneration (AMD) genetic risk score and the genotyping success rateCFHADAMTS9-AS2COL8A1CFIC2-CFB-SKIV2LSKIV2LVEGFACOL10A1TNFRSF10B-LOC389641TGFBR1ARMS2B3GALTLRAD51BLIPCCETPAPOC1/APOESLC16A8
Genes (13): ARMS2, B3GLCT, CETP, CFH, CFI, COL10A1, COL8A1, LIPC, RAD51B, SKIC2, SLC16A8, TGFBR1, VEGFA
